Paper: PMC12595143
Gene lists read by software from the paper's tables and supplementary files (Rummagene). Names were converted to human gene symbols, whatever the organism studied; row order is not kept.

Column: mmc2.xlsx-Table_S1A-Unnamed_3
Genes (794): DDX50, PES1, ENSA, VTA1, HNRNPK, TK1, POLR2B, ACOT7, VDAC2, PPP1CA, YWHAB, RPN1, PSMD12, U2AF2, EIF4B, COPB1, SFXN1, SNRPD3, MACROH2A1, SLC25A13, MAPRE1, RPL15, RTRAF, HAUS6, PDHA1, GTF2I, FBL, AHCY, TXN, LBR, NOC4L, RAVER1, HNRNPA2B1, RAB8B, PAICS, PPP1R9B, SLFN11, RPSA, PHGDH, FAM91A1, DSC1, SEPTIN7, HUWE1, EIF3A, NUP62, CTNND1, CLTC, PUF60, SLC25A24, RRM2, TCP1, ACTC1, HNRNPAB, HBS1L, ATP2A2, DHX29, YWHAQ, NAA15, CORO1C, IPO9, WDCP, HNRNPF, NACA, DPM1, HDAC1, HNRNPR, STAT3, CCT2, HSPA1B, ATP5F1C, FXR1, CUL2, RPS20, ACO1, AHNAK, SF1, ETF1, CHMP4B, ACSL3, PPID, RPS13, STIP1, RPL18, PCCA, EZR, FUBP3, ELAVL1, BRIX1, PC, SPART, GIGYF2, MYH9, NAP1L1, EIF3CL, EFHD2, HSP90AB1, RPL7A, PHB2, XRN1, NSUN2, GAMT, PIBF1, TBC1D15, LDHA, H1-3, ZC3HAV1, TACC3, LRRC47, DDX39A, TRIM28, MATR3, SNRPA1, PSMC3, YBX1, NECAP2, MTCH2, LARP1, IRS4, PPP2CB, DNAJB1, UPF1, EEF1B2, ACLY, SHC1, DDX6, CNN2, HP1BP3, CLASP2, LARS1, SLAIN1, USP9X, CCT7, PPM1G, UQCRC1, NOL9, HSPA4, TAGLN2, HNRNPD, RBBP4, SNRPF, WIPI2, SLC25A3, YWHAZ, MCCC1, HNRNPA3, SUGT1, STT3A, ABCF2, KRT16, HDLBP, TSPO, RPS3A, COPS3, PDIA3, GAPDH, CSNK2B, PABPC1, SAR1A, LIMD1, NUFIP2, FMR1, ANXA2, RPL21, FLNB, ADAR, TIPRL, SRP54, AMOT, PRPF6, DHX36, SARS1, HNRNPH1, UQCRC2, RTCB, RACK1, RPS15, UBAP2, SMC4, EDC4, MMS19, RO60, DCP1B, KPRP, PSMD3, MRE11, MPRIP, PPP1CB, AP3B1, AARS1, RPS15A, CKAP5, MCCC2, KRT10, TP53BP2, LDHB, PSMC4, MARS1, EIF3I, RAB1B, SLC25A11, RANGAP1, FERMT2, UMPS, GNL3, HSPA8, U2AF1, PPA1, HEATR1, CEP170, RPS7, CRK, QARS1, RPL6, STRAP, RPL23A, PLS3, DYNC1H1, CSRP2, ANXA5, NUP205, TUBB6, YWHAG, XRCC6, SLC25A6, PTPN23, TRIR, ARFIP1, RPL38, EIF5A, DARS1, MRPL47, ATAD3B, SERBP1, CTTN, TRIP13, PCCB, RUVBL2, TRMT10C, UBE2D3, THOC3, CSNK2A1, RPL35A, TARDBP, EIF4G1, PSMD14, GART, IGBP1, NOC2L, FAU, DCD, HSP90AA1, ANXA1, NUMB, NOP58, ATAD3A, SLK, CEP85, SNRNP200, NXF1, TAF15, PFN1, XRCC5, HNRNPA0, CDC5L, RPL13A, GAK, SRM, LRCH2, AP2M1, STAU1, TWF2, DNAJA1, IGF2BP1, MAPK3, RAN, GALK1, PSMC1, PRRC2A, EIF3M, CCT4, RPS6, DDX3X, CCT8, IMMT, PPP1CC, ANXA6, ACP1, PDCD6IP, EIF4EBP1, SF3B1, PDIA6, FUS, IDI1, TALDO1, TXLNA, MAP2K1, IPO5, HNRNPC, RPL13, RARS1, TRAP1, PDLIM1, CSE1L, RPLP2, G3BP1, STRN3, H1-10, EIF2AK2, YAP1, TUBG1, HSPA5, RPS24, ILF2, PICALM, AGK, VDAC3, PSMA4, LIMA1, TLN1, ATP5MG, SEPTIN9, TUFM, CSTF2, PRDX2, RAB21, KIFBP, ERLIN1, RELA, HNRNPUL1, HNRNPA1, PARP1, MPP1, TUBGCP2, NONO, H2AC20, DPYSL2, RPL27, PTBP1, FEN1, SERPINH1, VBP1, EIF3G, DNAJA2, HNRNPH2, KPNB1, SNW1, SURF4, SCRIB, KRT8, RPL22, CCT6A, COPG2, EPRS1, TMOD3, MAP1B, EIF2S3, TOP2A, TNPO1, ARCN1, CLINT1, RAC1, ECPAS, PKN2, SNRPN, ABCD3, RPL32, FASN, PRRC2C, PRPS1, ARF1, SNRPC, KHSRP, SMC2, DSG1, ALDOA, YTHDF2, TUBB2B, DHX30, EEF2, CAPZB, PKM, FHL1, RPS3, TJP1, ZNF326, KPNA6, RPS14, CDC37, MAPK1, H1-2, POLDIP3, RPL10A, DCAF7, EIF3F, PRDX6, RPS9, RAB14, COPG1, EIF4H, OCRL, HRNR, RPL7, NAA10, NUTF2, NUP58, AP2A2, RPN2, FTSJ3, TUBB4A, FUBP1, EIF4A1, RPL27A, HSPH1, UBE2M, TXNDC9, SND1, IARS1, CIP2A, RPL28, COPS8, NDUFS7, EIF4A3, LYPLA2, MRPS22, HSPD1, H4C1, RAB5C, XPO1, NEDD8, RPL4, JUP, KRT6A, DHX9, RPS17, PGAM1, RPL37A, RPL18A, PSMD6, CFL1, RAB10, YTHDC2, TUBB4B, RPS25, RPS8, CANX, EHD4, NAT10, RANBP1, DRG1, MSH2, RPL3, RPL12, GIPC1, KPNA2, EHD1, RBM39, KRT5, HCFC1, CALD1, ARL8B, EDC3, MRPL16, PATL1, UBAP2L, AFDN, PSMC6, DDX21, ATXN2L, AHSA1, COPA, CTPS1, LRPPRC, CCAR2, EIF3E, CAPZA1, PRPF19, EIF2S2, RPL26, DDX47, CRKL, DDX5, CIAPIN1, H2BC15, MCM7, PCBP2, GSK3B, YWHAH, RPS4X, EIF2S1, MCM3, KRT6B, IPO7, CAND1, PDHB, RPL35, TUBA1C, RCC2, MAGED2, ARFGAP2, PFDN2, SF3A3, PFAS, TTC4, EIF4G2, ST13, IDH2, PALD1, SEPTIN11, RFC1, RAB2A, PCBP1, PALLD, CSK, HNRNPUL2, PRKRA, RPL10, DSP, RPL31, PRKAG1, RPL30, NOP2, SNRPD1, CAMK2G, PCMT1, MCM5, ANK3, HSD17B12, EEF1A1, PSPC1, VPS13C, HACD3, RPS27A, SLC16A1, KHDRBS1, XPO7, RPL29, PARK7, COPE, HINT1, SUPT16H, NDUFA10, TUBB2A, DNAJC7, ZYX, EEF1A2, RPL5, MAP4, ENO1, CCT5, NCAPH, WDR6, EIF4E2, RHOA, TUBA1B, RANBP2, YARS1, SCYL2, BAG2, TTC1, MAGOHB, LRRC40, RPL36, EIF5B, ACTG1, GANAB, FXR2, FLNA, TUBB, RPS11, IDH3B, ACTR1A, PPIA, USP10, CCDC6, SULT1A1, PLK1, CNOT1, SEC61A1, SH3GL1, RPS23, RPL11, KIF2C, ILK, DYNLL1, VARS1, SEPTIN2, JPT2, YWHAE, RPL36A, NOP56, CSNK1D, PIN1, EIF4E, SEPTIN8, RPAP3, PSMC2, H1-4, IST1, MTHFD1, PAK2, PDLIM3, IGF2BP3, ZC3H15, PCM1, LASP1, VDAC1, HNRNPM, CAD, ACACA, ABCE1, BUB3, CDK2, DHX15, EXOSC10, PRPSAP2, RPS16, ARMC6, ARF5, DUSP3, RPS5, CAPZA2, DDX18, TIAL1, RUVBL1, RPL19, ATP1A1, UNC45A, CDK1, NTPCR, AHCYL1, GPS1, CSDE1, GFPT1, RAB7A, PYM1, PDLIM5, HNRNPDL, EEF1G, GCN1, TECR, RBBP7, SEPTIN6, RBMX, EDF1, EIF3D, NPM1, COPB2, ANKRD17, RPS10, SNRPD2, SNAP29, PFKL, PRKDC, PSMD2, RPS27, HNRNPU, H3C15, SLC25A10, DVL2, ERC1, PFN2, MRPL24, SFPQ, FAF2, DPYSL3, RPL23, KRT17, ABCF1, PDAP1, CNN3, RAB11A, PYGL, ATP6V1H, RPL14, RBM4, DDX17, DRD2, H2BC26, RFC5, RBM27, HNRNPH3, LUZP1, ATP5F1B, EEF1D, NUDC, EEF1E1, CACYBP, HSP90B1, SRP68, PIH1D1, HSPA9, HNRNPL, AIP, RBM22, DNAJC11, PRPF8, USP7, MRPS17, CSTF2T, H1-0, MYBBP1A, BAG3, DOCK7, EFTUD2, KIF5B, GLO1, NUP93, RSL1D1, RPS12, RPL9, MAP4K4, NME1-NME2, CD2AP, G3BP2, PPP2R2A, NAP1L4, RPL17, TMEM33, DSTN, VIM, XRN2, WBP4, LSM12, SYNCRIP, FARSA, MIF, CTBP2, PPP6C, CORO1B, MCM4, PDCD2L, RBM14, GTPBP4, ARL2, TSLIG3A, SUMO1, PRDX1, CC2D1A, TBCE, FKBP4, SLC25A1, SMARCA5, SLC25A4, PGAM5, HAUS8, GBF1, ARFGAP3, CCT3, ALDH18A1, PNN, PHB1, WARS1, RALY, DRG2, PRKAR2A, KRT14, RPLP0, RPL24, PPP5C, ZNF598, TXLNG, APRT, SF3B3, EIF3B, MCM6, SNX9, HAUS3, ARF4, NDUFA9, HSPA4L, RPS26, CKAP2, RPL34, WDR11, ATP5F1A, RFC2, RPL8, EBNA1BP2, RPS2, SNX2, NUMA1, ANKHD1, PDLIM7, SLC25A5, HADHB, MYL6, ILF3, RPS18, MRTO4, PSME3, PSMC5, DDX1, RPLP1, DFFA

Column: mmc2.xlsx-Table_S1B-Unnamed_3
Genes (740): APRT, PSMC6, ACTC1, ELAVL1, UQCRC1, DARS1, DNAJC11, CAMK2G, DYNLL1, EIF4A1, EIF3D, ARF5, SF3B3, SNRPD2, THOC3, YBX1, SARS1, RPLP2, DUSP3, NAP1L4, ZNF598, LBR, PARK7, SEPTIN9, RBM22, TARDBP, FLNA, MCM4, EIF4H, PARP1, HBS1L, EIF3CL, SHC1, NONO, SFXN1, RPL34, RPSA, MSH2, TBCE, DDX5, GFPT1, PPP1CB, CHMP4B, RAB10, CSE1L, SERBP1, FXR1, EIF3A, RO60, FTSJ3, CKAP2, CC2D1A, ATP5F1A, PALLD, STAU1, DRG2, RPL17, OCRL, NAP1L1, TALDO1, HAUS8, PRRC2A, RHOA, SERPINH1, XRCC5, EIF5A, DPYSL3, RPAP3, EEF1D, CDC37, SRM, KRT8, DHX9, PDAP1, CNN3, IARS1, CCT5, UPF1, KPNA6, LRCH2, MAGED2, WDR6, RPS7, NUFIP2, PRKRA, ATP5F1B, DPYSL2, ABCE1, SLC25A11, XPO7, RPS5, GAMT, RAB11A, HSP90B1, USP7, SUPT16H, HADHB, RPL9, HSPA4, HNRNPUL1, RBM39, TUBGCP2, DDX17, EEF1E1, PFN2, WDCP, TNPO1, IDH2, EIF2S3, XRN2, CSDE1, SNX2, SULT1A1, MPRIP, EFTUD2, FEN1, EPRS1, PSMC2, HSPA8, YWHAZ, PPP5C, YTHDF2, TMOD3, NME1-NME2, SEPTIN6, EEF1A2, RARS1, IST1, CIP2A, PLS3, TUFM, VTA1, SFPQ, NOC4L, SEPTIN11, COPS8, MACROH2A1, ZNF326, CKAP5, ATAD3A, TWF2, PPP1CA, PDCD2L, RFC5, ACLY, RPL15, JPT2, GLO1, PFAS, PCMT1, RAB14, AIP, CORO1B, RPL7A, RPS15A, ARL2, MTCH2, RBM27, DRD2, SNRPN, CAPZA1, HNRNPC, TRIP13, SLC25A5, LIMD1, RAB1B, CFL1, PSMA4, PDLIM5, GALK1, FBL, RPL3, EZR, TXNDC9, ENO1, RBBP7, SUGT1, NDUFS7, TXLNG, YWHAH, COPB1, RAB2A, NOP58, SCYL2, SLC25A13, SNX9, ATP1A1, PSME3, DDX50, CAND1, PRKAR2A, AHCY, CLINT1, RCC2, RAN, RPL32, ACOT7, GAK, DNAJB1, BUB3, TUBB6, PRPF6, PIH1D1, UQCRC2, VDAC3, NUP205, NOP2, DRG1, TUBA1B, LYPLA2, YARS1, NUMA1, UBE2D3, PGAM1, ABCF1, SF3A3, RPS2, WDR11, EEF1B2, RPS24, CTNND1, SLC25A4, HNRNPU, TUBB2B, TUBB4B, PPIA, MPP1, EIF2S1, ACO1, ZYX, G3BP1, ARFGAP3, TUBG1, CCT3, HSPH1, MCM7, ERLIN1, SLAIN1, IPO9, SLC25A6, NUMB, CNOT1, MRPL16, CD2AP, HNRNPL, SMARCA5, DDX21, RPLP1, CCT4, SNW1, ALDOA, ARF4, RPS27, NDUFA10, PYGL, RAB21, RAB8B, HSD17B12, IGBP1, EHD1, HSPD1, PFKL, KPNB1, PABPC1, PRPSAP2, AP3B1, CCT6A, ACP1, AHCYL1, RBMX, CCT8, RPL26, RAC1, EFHD2, IMMT, CSK, LRRC47, RPS12, PKM, UBE2M, RPL36, IDH3B, GTPBP4, BAG2, HSP90AB1, NOP56, PSMD14, CAPZB, MAPK3, IDI1, EIF4B, RPS9, CSTF2, PPP6C, YAP1, PPP1CC, RPN1, PDIA3, PHGDH, CANX, NUP93, ABCF2, KIF2C, PSMD6, FERMT2, RPL28, YWHAG, PPID, PDLIM7, PDHA1, HEATR1, DCP1B, ANXA5, TXLNA, RPS3, AP2M1, NAT10, PPM1G, PSMD12, CORO1C, MCM3, PHB2, TUBB, SEPTIN2, RPL13A, CCT7, YWHAB, MRPL47, FAF2, DYNC1H1, ATP2A2, ARL8B, RFC2, CACYBP, PPA1, EHD4, RPL38, RPS3A, RBBP4, RPL6, EEF1G, PCBP2, H4C1, RPL10A, RPL5, BRIX1, MTHFD1, RANBP1, ACTG1, MYL6, CDK1, NUP62, TSLIG3A, ANKRD17, YWHAQ, ERC1, ANXA1, MRPS22, RAB5C, CAPZA2, RPL4, AMOT, NXF1, ALDH18A1, DSP, RPL18, SCRIB, COPA, MMS19, TXN, VARS1, USP9X, LASP1, ETF1, RPL12, PDLIM1, FKBP4, RPL27A, CRK, DFFA, DOCK7, RSL1D1, RANBP2, VDAC1, PRDX6, NCAPH, RPL11, CAD, ATP5F1C, FARSA, NAA15, UNC45A, GTF2I, TP53BP2, PPP2CB, FASN, GIGYF2, RTRAF, IPO7, RANGAP1, LARP1, FLNB, HSPA1B, EIF4G1, RBM14, UBAP2L, PRDX2, CTBP2, KIF5B, AFDN, DNAJA1, EIF2AK2, HNRNPM, SNRPA1, SLC25A3, ZC3HAV1, CUL2, XRCC6, HNRNPA0, PDLIM3, G3BP2, ENSA, CLASP2, TRIM28, SRP54, TUBB2A, YTHDC2, SNRPD3, HNRNPK, NPM1, SMC4, CCT2, NAA10, SND1, PIBF1, NEDD8, ATAD3B, TACC3, AHSA1, LARS1, COPG2, TTC1, SLK, MAP4K4, SLC25A24, PATL1, RPS25, FAM91A1, TRMT10C, RELA, SLFN11, MAP1B, PGAM5, UBAP2, STRAP, ABCD3, PRRC2C, EDF1, FUBP1, EIF3I, RPL21, TSPO, MARS1, ARFGAP2, FMR1, GBF1, CSNK1D, PICALM, RPS6, SEPTIN7, PSPC1, NACA, ANK3, SEPTIN8, MCCC2, CTPS1, PALD1, ARCN1, STT3A, COPE, PAK2, PLK1, GIPC1, RPL35A, DDX6, DVL2, TECR, RPL24, RUVBL1, KPNA2, HP1BP3, EIF3E, GPS1, PTPN23, RRM2, MAPK1, SH3GL1, RBM4, MYH9, SMC2, SPART, CTTN, RUVBL2, FXR2, HAUS6, SF3B1, KHSRP, STRN3, RPS26, DHX36, SURF4, ARMC6, SNAP29, PRPF19, AHNAK, ACTR1A, PSMC4, NECAP2, SEC61A1, TRIR, AGK, TRAP1, TAGLN2, ANXA6, RFC1, IPO5, PYM1, MRPS17, PSMD3, XRN1, H2BC26, CSTF2T, ATP6V1H, WIPI2, NSUN2, DDX39A, PCBP1, TTC4, CDK2, HINT1, CEP170, RAB7A, MRTO4, RPS11, CSNK2B, ZC3H15, PFDN2, FHL1, RALY, RPL22, SLC25A1, SLC25A10, EIF4EBP1, LUZP1, PSMC5, TIAL1, ST13, MAPRE1, SF1, PFN1, EEF2, CALD1, RAVER1, EIF3F, RPS15, ILK, PUF60, WARS1, USP10, TOP2A, DPM1, HSPA5, UMPS, COPS3, POLR2B, NTPCR, SUMO1, EIF2S2, XPO1, RPL7, NUDC, HSPA9, PKN2, MRE11, EIF4E2, BAG3, IGF2BP1, RPL31, HCFC1, GANAB, TBC1D15, ARFIP1, ACSL3, RPL23, RPL19, SNRPC, TMEM33, TIPRL, NDUFA9, AARS1, EIF3B, CCAR2, RPS18, KIFBP, AP2A2, EIF3G, U2AF2, HDAC1, RACK1, EDC3, ATP5MG, PNN, LDHB, RPS4X, RPN2, CRKL, CSNK2A1, MCM6, SNRPF, RPS16, PRKDC, CDC5L, RPS20, PES1, GCN1, ADAR, CEP85, EIF4E, RPS8, ANKHD1, IGF2BP3, EIF4A3, HSPA4L, PCM1, EEF1A1, DDX1, DCAF7, PTBP1, SAR1A, PRPF8, GART, PSMC3, TJP1, ECPAS, MAGOHB, SNRNP200, PPP1R9B, RPS17, YWHAE, ARF1, DSTN, DDX18, MAP2K1, PSMC1, PRKAG1, EIF4G2, PRPS1, ANXA2, PDIA6, EIF5B, MCM5, RPLP0, VIM, PHB1, TUBA1C, PDCD6IP, PAICS, VDAC2, CSRP2, RPS13, NOC2L, MRPL24, HNRNPH2, MYBBP1A, RPL18A, LRPPRC, NOL9, POLDIP3, DHX29, CCDC6, FUBP3, LDHA, EDC4, HUWE1, EXOSC10, RPS23, RPL14, NUTF2, RPS14, PDHB, HAUS3, HSP90AA1, DNAJA2, DNAJC7, COPG1, VBP1, STIP1, EBNA1BP2, EIF3M, U2AF1, GNL3, H3C15, RPL8, LSM12, PPP2R2A, CLTC, RPL13, STAT3, HACD3, LRRC40, DDX47, CIAPIN1, SRP68, SNRPD1, ATXN2L, RTCB, DHX15, HDLBP, PIN1, TCP1, TK1, QARS1, MATR3, RPL37A, TUBB4A, DHX30, PSMD2, VPS13C, GSK3B, RPS10, SLC16A1, TLN1, NUP58, LIMA1, IRS4, MAP4, COPB2, H2BC15, RPL10, CNN2

Column: mmc2.xlsx-Table_S1C-PPP1R9B
Genes (615): CSNK1D, RPS13, TUBB2A, CDK2, TRIM28, CORO1C, ATP2A2, KIF5B, CDC5L, XRN1, TUFM, CTPS1, PPP1CA, RPS7, RBBP4, SLAIN1, RPS8, CRK, G3BP1, SARS1, MTHFD1, EIF2S3, MAGED2, GIGYF2, SURF4, ATP5MG, CCT2, RELA, NONO, FUBP1, ARFGAP2, KPNA2, LARS1, MAGOHB, PSMA4, ARF4, GAK, BRIX1, RBM4, YWHAZ, RPS3A, EBNA1BP2, PSMD6, RPL21, EIF5A, RBM14, DCAF7, ARF1, RPL32, SLC25A5, CAMK2G, ATP5F1B, RHOA, CCDC6, ANXA5, DFFA, ANXA6, FLNA, AHSA1, AFDN, SNW1, UQCRC1, RANBP1, HSPA8, SEPTIN2, PRRC2C, TXN, VDAC1, GART, EEF1D, MYBBP1A, SLC25A3, WARS1, PRDX6, UBE2D3, RTCB, RPS18, H4C1, CKAP5, SH3GL1, PYM1, RAC1, TSPO, ATP5F1C, EIF4EBP1, PPIA, PDAP1, FXR1, LYPLA2, FEN1, SPART, DRD2, SRM, SEC61A1, YWHAQ, HNRNPUL1, SMC2, CD2AP, PTPN23, RPL11, NUDC, IGF2BP1, RPL26, CEP170, PPP2CB, TUBA1C, COPA, HSP90AA1, SRP68, RPS20, PDLIM5, RPS9, RANBP2, RPL23, RPS14, RUVBL2, TECR, BAG2, TTC4, GLO1, SEPTIN7, ADAR, ABCD3, ABCF1, EEF2, TRIR, TARDBP, MCM4, RPS16, DDX21, EIF4A3, DRG1, PRRC2A, UBE2M, RPL34, DCP1B, CFL1, ERC1, EEF1E1, RPL8, ANXA2, DDX6, RPL5, SNRPC, RPS27, IRS4, SNRPD3, MMS19, HSD17B12, EIF5B, CSDE1, ETF1, ANKHD1, SRP54, KIF2C, PPP1CB, EIF3I, IGBP1, RARS1, RPS24, COPG1, RAB10, USP10, PRPF6, RBM27, PGAM1, LDHA, RPL36, CAD, GANAB, PHGDH, SUPT16H, PDLIM1, CUL2, TUBB, CAND1, AMOT, RPL10, COPG2, ENSA, SERBP1, SEPTIN9, ATP5F1A, CC2D1A, VIM, DHX15, AIP, DOCK7, ALDH18A1, TOP2A, TLN1, RPL38, CALD1, RAB21, ATAD3B, HSPH1, NUP93, ZNF326, RAB5C, DSTN, EDC4, IGF2BP3, U2AF1, PDIA6, FAM91A1, COPS3, EIF3D, ST13, ABCF2, H3C15, CRKL, EIF4E, NECAP2, H2BC15, UNC45A, ARF5, HP1BP3, PAICS, RBM39, RPS12, IPO9, CDC37, JPT2, NOP2, SERPINH1, PES1, FASN, HDAC1, MRPS17, MAPK3, GCN1, PHB1, PSPC1, TMEM33, RAN, HNRNPK, DDX5, PFAS, ARFIP1, KPNB1, CCT5, SLC25A11, BAG3, YWHAG, EIF3CL, CSTF2T, LIMD1, PRKRA, RPAP3, HSPA1B, RPS25, YWHAH, HBS1L, CHMP4B, MYL6, XRCC5, ACTR1A, TRAP1, RPLP1, TALDO1, DNAJA1, SEPTIN8, NEDD8, KHSRP, PDHA1, YARS1, WDR11, CTBP2, MARS1, SF3A3, RPS11, HNRNPM, STRN3, RPL22, CIP2A, PRPS1, PDHB, PYGL, MPP1, MCCC2, VBP1, RBBP7, CCT3, ELAVL1, ACTG1, PFDN2, DPYSL2, MTCH2, HEATR1, CKAP2, LUZP1, CCT6A, RPL15, SEPTIN6, RPN1, RAB11A, FUBP3, PRKDC, DHX29, MATR3, ATP1A1, TUBB4A, LDHB, ZNF598, PCM1, CTTN, CEP85, PDIA3, PABPC1, CCT8, MAPK1, HNRNPU, NSUN2, LBR, ZYX, NPM1, TRIP13, ENO1, HSP90B1, PDCD2L, NDUFA9, EIF2S1, CAPZA1, SMARCA5, NAP1L4, HSPD1, HSPA5, SCYL2, SNRNP200, CSTF2, CTNND1, EIF3B, UBAP2L, CNN3, RPS10, EIF4G2, MCM3, U2AF2, RPL3, HSPA4, DSP, EIF4A1, CSE1L, AHCYL1, PKN2, TTC1, RPL19, YBX1, TUBA1B, RPS23, RSL1D1, EEF1A1, CCT7, HSP90AB1, YAP1, MSH2, CNOT1, RPL24, COPE, ATXN2L, CCT4, SFXN1, STRAP, PCMT1, CLINT1, GPS1, IST1, YTHDF2, SLC25A13, RPL6, ANXA1, HNRNPA0, PGAM5, ACTC1, RPL7A, VDAC2, DHX9, RPL31, DDX18, RPL4, COPS8, FMR1, MYH9, PCBP2, DDX17, NTPCR, TBCE, H2BC26, SNRPA1, MACROH2A1, MCM5, RPL17, VDAC3, DARS1, FARSA, PRPF19, YWHAE, CSNK2A1, HCFC1, RFC5, NAA15, QARS1, AGK, EIF3F, LARP1, RPS5, AP3B1, RPL12, RAB7A, PSMC2, RPL27A, DHX36, KPNA6, RPS17, RPLP0, KIFBP, EIF3E, CACYBP, CDK1, CLASP2, ACLY, PSMD3, FKBP4, TMOD3, SF3B3, STIP1, CSK, CLTC, STAU1, PFN2, PSMD2, TAGLN2, EDC3, PHB2, IMMT, PSMC5, PICALM, AP2M1, EIF4G1, DDX39A, MPRIP, ZC3HAV1, EIF4H, DUSP3, TK1, IPO7, RACK1, RCC2, TUBB4B, RTRAF, PSMC6, WDR6, RAB2A, RFC1, POLDIP3, GTPBP4, SLC25A6, DHX30, XRN2, TJP1, PPP5C, SLFN11, NUMB, TXLNG, SLC25A24, RPL37A, PIH1D1, ATAD3A, FBL, TACC3, MAP4, PSME3, POLR2B, LRRC40, VTA1, MRE11, HSPA4L, RAVER1, NUMA1, PPP1CC, KRT8, RPL28, SCRIB, ANK3, EIF4E2, ABCE1, PKM, SNRPD1, PPA1, CORO1B, XRCC6, RPL14, CIAPIN1, GTF2I, SF3B1, RPS6, PSMD14, RPL7, NAP1L1, UQCRC2, PALD1, NUTF2, EPRS1, HSPA9, EFTUD2, DYNC1H1, PARK7, PTBP1, RPLP2, EEF1A2, EIF3A, XPO1, AARS1, PLS3, PRDX2, DDX1, RALY, SLC25A10, MCM6, DRG2, GNL3, PDLIM3, RPS2, UPF1, DYNLL1, HNRNPC, RPS3, PDCD6IP, APRT, CAPZB, PARP1, RPS15A, G3BP2, NOC2L, EDF1, SUGT1, SEPTIN11, DDX47, PSMC1, RPS26, HADHB, PPID, NME1-NME2, RFC2, TWF2, RPL10A, RUVBL1, SNX2, SLC25A4, WDCP, FHL1, EIF4B, RPL13A, GBF1, DNAJA2, RPS15, NOP58, CCAR2, TXLNA, SF1, EFHD2, EEF1G, TUBB2B, TUBB6, HNRNPL, RPL18A, COPB2, MCM7, STAT3, SND1, RPL18, XPO7, PDLIM7, AHNAK, AP2A2, RPL13, TSLIG3A, YWHAB, UBAP2, IDH2, PALLD, RPL9, PPP2R2A, RBMX, RPL35A, TNPO1, OCRL, RPSA, SLK, SLC25A1, FXR2, DDX50, HACD3, IARS1, ACP1, LIMA1, HNRNPH2, NOP56, RANGAP1, RAB1B, DNAJC7, RPS4X, FLNB, MAPRE1, SNX9, USP7, ANKRD17, HDLBP, COPB1, SFPQ, TCP1, PCBP1, NACA, NUP205, FAF2

Column: mmc4.xlsx-TableS3A-Unnamed_3
Genes (356): LARP1, RPL27A, TUBB2B, G3BP2, RBM4, EIF4A3, NSUN2, ILF2, TUBB, YTHDF2, CAPZB, C11orf58, VTA1, ZYX, DDX5, YAP1, NUCLEOLIN, SLC25A5, FXR2, RPAP3, RPS9, ABCF1, PKM, SFPQ, CHERP, PSMD3, FLNA, RANBP3, HDLBP, YWHAZ, EIF4B, SUMO1, RPL32, ANXA1, UBE2M, RPL10, ANXA5, FHL1, CLTC, RPA2, ST13, PRKDC, SEPTIN7, RPL21, FAU, RPL12, H3C15, SCYL2, DFFA, HNRNPDL, RPL24, RAN, ACSL3, SLK, RPL23, MAPK1, PSME3, IGF2R, RTCB, RPLP1, HSP90AB1, RPL34, KIFBP, SF3B3, RPS2, HNRNPH1, EIF3A, CCT6A, PRDX2, TP53, JPT1, FUBP1, BCLAF1, DPYSL3, CSE1L, U2AF1, RPL13, GART, H1-2, AHSA1, CRKL, CCT2, DDX18, HNRNPM, KRT10, NUP153, CNN3, PRRC2C, RPL9, CDC37, PDCD5, RPL7A, MIF, DDX46, CSDE1, RPL14, ELAVL1, PIH1D1, XRN2, DNAJB4, EIF3B, RPS4X, EIF4G2, EIF4G1, RPL35, SYNCRIP, PPIA, RPS23, AHNAK, CORO1C, STRAP, PPID, EDC4, SNRPF, EEF1G, DNAJA2, PC, RPL13A, ENO1, RPL4, UBAP2L, XRCC6, SNRPC, AMOT, VIM, NUDT21, HSPA4L, MYH9, RUVBL2, YWHAQ, FUS, HNRNPD, NPM1, RBM27, PTBP1, DUSP3, RPS16, U2AF2, SART3, RPS6, RPL18A, H4C1, HNRNPL, PUF60, EIF3F, NAP1L1, PCMT1, FKBP4, MCM6, PGAM1, TARDBP, RPS3, HNRNPU, UBB, PPM1G, RAB15, NPM3, RPL15, ZC3HAV1, MYL6, TRIR, FASN, TAF15, NONO, H2BC5, RPL8, HNRNPAB, DNAJC7, HNRNPH3, EEF1D, SLC25A6, MCM4, HNRNPA1, RPL7, RBM25, RPA1, H1-4, EEF2, RPS14, TCP1, CIAPIN1, TUBA1C, PABPC1, EEF1B2, TUBA1B, ACTC1, DDX3X, GTF2F2, PDLIM1, RPS20, JPT2, EIF5A, MATR3, DCD, RPLP2, PAICS, EIF2S3, CCT4, NACA, RPS26, HSPH1, PRRC2A, RANBP1, DDX1, NUDC, RACK1, RPS24, ACTG1, SNRPD1, SF1, KRT9, KRT14, LYPLA2, PYGL, SRP54, UPF1, HNRNPA3, XRCC5, RPL3, HRNR, NUP50, VBP1, THRAP3, HCFC1, DHX9, RPL17, KHSRP, RPL6, HAT1, KRT5, KRT1, RPS8, IGF2BP1, GAPDH, SLC25A3, DDX17, RPL35A, ARF5, STIP1, RPL19, PHB1, AFDN, KRT2, HSPA1B, RPA3, RTRAF, SF3B1, RPL37A, DNAJA1, U2SURP, RPL28, ZC3H14, HNRNPK, CD2AP, NUFIP2, EEF1A1, TLN1, CKAP5, RPS7, ANXA6, PCBP2, KPNB1, TALDO1, PRPF19, RPL38, RANGAP1, HNRNPC, HSPA8, CDC5L, BTF3, AP2A2, RPS27, ATXN2L, VDAC2, CTTN, RPL29, RPS11, SERBP1, DYNLL1, H1-0, SF3B2, RBBP7, YWHAE, CCT7, HNRNPA0, CRK, RPL22, PCBP1, SNW1, PRDX1, CHMP4B, COPB2, ARF1, CALD1, KHDRBS1, EIF3I, RPL23A, SEPTIN11, SUGT1, FXR1, SNRPN, RPL30, TTC4, G3BP1, DDX21, ATP5F1A, SNX9, RAVER1, NUTF2, H2AC11, RPS15A, AARS1, SEPTIN2, KPNA2, TTC1, RPS3A, TMPO, TUBB4B, ENSA, CACYBP, EIF4A1, COPS3, TUFM, CDK1, PARP1, COPS8, RCC2, COPB1, TAGLN2, CFL1, ANXA2, MAP4, ABCE1, EIF5B, HNRNPF, RANBP2, SNRPD3, CCT8, RPL5, RPL27, CCT5, HNRNPA2B1, CCT3, PFDN2, SNRPD2, TRIM28, IRS4, PKN2, RBBP4, RPL11, EIF3D, PLS3, RPL18, PHB2, HSP90AA1, HSPA5

Column: mmc4.xlsx-Table_S3B_Gene_list_all_specifi-HSPA1B
Genes (194): CTTN, AARS1, DNAJC7, ELAVL1, CKAP5, RPL19, UPF1, HNRNPC, ENO1, U2AF1, RPS4X, TALDO1, H2AC11, SYNCRIP, CFL1, PRDX1, EEF1B2, XRCC6, EIF4A1, U2SURP, EIF3F, CAPZB, RAVER1, CCT6A, RPS16, SFPQ, RPL9, RPL14, HSPA4L, CHERP, RPL11, RPL12, GART, TUBB2B, EIF5B, CDC37, RPS3, NUDT21, RPL24, SEPTIN7, PPM1G, RPS23, RPS8, SF3B2, KIFBP, PTBP1, RPS6, RANBP1, TUBA1B, HSPA8, RBBP7, HAT1, RPL28, PKN2, DDX17, PARP1, COPB1, PRRC2A, UBAP2L, RANGAP1, RPL4, MCM4, RPL13, RAN, PAICS, NAP1L1, RPL21, ANXA1, HNRNPM, RPL3, SF3B1, NONO, CCT8, SF1, PCBP1, DDX3X, SLC25A6, STIP1, RACK1, CCT7, PKM, EIF4G1, TAF15, NUDC, XRN2, UBB, ARF1, TUBA1C, HSPH1, FLNA, RBBP4, PPID, ANXA2, EIF3A, NPM1, UBE2M, SRP54, CACYBP, RPL10, NUP153, NUP50, SUGT1, PCBP2, DCD, RPL32, RPL15, HSPA5, RPL23, RPS15A, MAP4, RPL8, RPS11, SNW1, G3BP1, EEF2, CCT5, NUTF2, STRAP, PYGL, PPIA, HSP90AB1, EIF4B, CCT2, RPL7A, EEF1A1, RPL17, HCFC1, VIM, TAGLN2, DHX9, PGAM1, PRPF19, YWHAE, AHNAK, CCT4, TUBB, U2AF2, ACTC1, FUBP1, TUBB4B, H4C1, FASN, RPL13A, RPL18, RPL18A, FXR2, H2BC5, PUF60, HNRNPU, ATXN2L, NSUN2, RPA1, CORO1C, PSME3, ANXA5, BCLAF1, ARF5, SEPTIN2, ST13, CCT3, CDC5L, EEF1G, FXR1, RPS3A, DDX46, DNAJA1, EIF4G2, RPS14, CSDE1, HDLBP, RANBP2, RPL7, EEF1D, DDX5, SLC25A5, SERBP1, ACTG1, ATP5F1A, TARDBP, HSP90AA1, ABCE1, YWHAZ, FUS, RPL6, XRCC5, ABCF1, TCP1, IGF2BP1, TRIM28, RPS9, RPS2, NUCLEOLIN, KHSRP, RPL5

Column: mmc5.xlsx-Table_S4-Unnamed_3
Genes (313): SLC25A24, HSP90B1, CSNK2A1, SLAIN1, ZNF326, RPL10A, CAD, DRD2, CSTF2, IARS1, DYNC1H1, CSNK1D, LDHB, PSMC1, GLO1, RHOA, RPSA, RBM39, SPART, SF3A3, PICALM, IDH2, CLINT1, TJP1, DHX30, RPS5, PARK7, MAPRE1, RFC5, PDLIM3, TXN, IPO9, RPS17, SLC25A11, TOP2A, EBNA1BP2, UBE2D3, CCDC6, CNOT1, NAP1L4, MARS1, NME1-NME2, SH3GL1, LBR, MRPS17, SERPINH1, SRM, FEN1, BRIX1, TMEM33, HSD17B12, SEPTIN8, FARSA, SMC2, NTPCR, ACP1, TRAP1, MCM3, NEDD8, DRG2, GBF1, FLNB, DHX29, CTPS1, XPO1, MAPK3, OCRL, LIMA1, SNRPD3, DSP, CAPZA1, TSPO, VDAC3, FMR1, AP2M1, PSMC6, NOP56, LARS1, ACTR1A, LRRC40, RAB21, CSTF2T, ABCD3, DPYSL2, XPO7, RPL36, PDLIM7, SUPT16H, ATAD3B, HBS1L, NDUFA9, DARS1, SND1, ARFIP1, SEPTIN9, QARS1, IST1, AHCYL1, GCN1, POLR2B, RPS25, PTPN23, TRIP13, DSTN, ACLY, HEATR1, PFN2, SLC25A4, MPRIP, RALY, CIP2A, MRE11, DOCK7, UNC45A, BAG2, PGAM5, GANAB, UQCRC1, YWHAB, EIF4H, KIF5B, GIGYF2, ATP5MG, NUMB, SLFN11, HACD3, CTBP2, PPP2CB, MAGOHB, PALLD, YWHAG, NOP58, ANKHD1, PDAP1, SMARCA5, SNX2, EDC3, RPS18, PDIA6, PRPS1, ATAD3A, EPRS1, ERC1, IMMT, USP7, CORO1B, RPS12, RAB10, PPP1CB, HADHB, PDCD6IP, CCAR2, RBM14, EIF4E2, PRDX6, PALD1, EFTUD2, HDAC1, FAM91A1, WDCP, PSMC5, PSMC2, RAB7A, CEP170, NECAP2, RAB11A, FAF2, SRP68, PES1, FBL, IGBP1, LIMD1, PPP5C, ETF1, SCRIB, ZNF598, PDHB, UQCRC2, MACROH2A1, PPP1CC, EFHD2, SLC25A13, WDR6, ABCF2, DCP1B, MMS19, PYM1, STAU1, EIF4E, RELA, PSMD6, RFC1, KIF2C, SLC25A1, PDHA1, PFAS, TXLNA, RARS1, MPP1, ADAR, MSH2, PPP1R9B, PHGDH, SARS1, TECR, HSPA4, VDAC1, MAGED2, RPN1, YARS1, RBMX, TUBB2A, AIP, KPNA6, XRN1, WARS1, AGK, HSPD1, PSMD14, PPP2R2A, DHX36, TWF2, PDLIM5, TNPO1, YWHAH, CSK, PPA1, ANKRD17, EEF1E1, BAG3, APRT, GTPBP4, MCM7, RAC1, TXLNG, EIF3CL, CTNND1, ATP5F1C, YBX1, TACC3, DHX15, PSMD2, MTCH2, STRN3, PRPF6, PDCD2L, CKAP2, CC2D1A, CLASP2, IGF2BP3, SLC25A10, LDHA, WDR11, SFXN1, DDX47, TK1, GNL3, PPP1CA, DDX6, HP1BP3, NAA15, COPG1, MYBBP1A, PSPC1, FUBP3, TBCE, RPLP0, RAB2A, ALDH18A1, CEP85, DCAF7, RPS15, EIF2S1, ARFGAP2, SURF4, SEPTIN6, DDX50, MCM5, RPS13, PDIA3, GAK, RFC2, POLDIP3, TMOD3, CUL2, IPO7, EDF1, MTHFD1, RAB5C, PCM1, SNRPA1, NOP2, PRKRA, RPL31, NUP205, NUMA1, AP3B1, STAT3, DRG1, ATP1A1, TUBB4A, TSLIG3A, CAMK2G, SEC61A1, RPS10, NUP93, CDK2, COPG2, ANK3, RAB1B, DDX39A, EIF3E, USP10
